Paper: PMC7532495
Source: Rummagene, which extracts columns of genes from supplementary tables. Genes are given as human symbols even where the study used another organism, and not in the table's order.

Column: jcav11p6226.nxml--Target_gene
Caption: Table **1**  miR-552 is up-regulated in multiple cancer tissues and cellsDACH1ADAM28SMAD2TP53AJAP1WIF1RUNX3PTENTIMP2FOXO3
Genes (10): TP53, DACH1, WIF1, TIMP2, PTEN, ADAM28, FOXO3, SMAD2, AJAP1, RUNX3
